Paper: PMC11908085
Gene lists read by software from the paper's tables and supplementary files (Rummagene). Names were converted to human gene symbols, whatever the organism studied; row order is not kept.

Column: 12884_2025_7385_MOESM1_ESM.docx-0-Gene
Genes (337): POR, FEZF1, MGAM, USP32, NR2F1, ZNF208, PCMTD2, POU6F2, PKD1L3, BCL11A, PIK3R1, NWD2, TFEC, ADO, SLC7A13, DUSP26, ADD1, PCDH17, PTRH2, JAKMIP3, BUB3, NSF, MAP2K5, TLCD3B, TOX3, OASL, EXOG, ARPP21, ADGRL3, GH1, ST3GAL3, RGS7, KCTD16, PKHD1L1, YTHDF3, HSD17B12, OR10G3, HTT, UPB1, CPEB2, RABGAP1L, SCN2A, R3HDM1, METTL4, PATZ1, NRXN3, NUP210L, SKOR2, BCAR3, TMEM182, MED13, RARB, FOXO3, ABHD5, SYT17, SOX6, WHAMM, AQP10, SPPL2C, CADM2, HYDIN, CITED2, CBX1, VRK1, CDH13, EPHA3, HLA-A, TBL1XR1, MC4R, IGSF9B, DESI1, PTBP2, STON1-GTF2A1L, NUBPL, SEC16B, TNRC6A, MVK, DPP6, PLEKHH3, VRK2, ST7L, FOXP1, ARID5B, CDYL, GDF15, NUP160, ZBTB38, ARB2A, TRAIP, MYT1L, ZCCHC2, EFNB3, DLG2, CYP2E1, KCNH3, PEX7, SOX5, TET3, MAFB, CTBP2, KLHL29, SLC37A2, SMARCA2, CAST, SMC2, DNAJC1, GAP43, ZMYND8, TCF4, IGFBP7, KRTAP5-5, PIPOX, TENM2, PBX3, TRANK1, AHR, AJAP1, EPCIP, RBFOX1, CPNE4, PABPC4L, ISG15, GPC5, RAB11FIP4, IL17B, OLIG2, LRRN2, RMI1, RBM25, ZNF568, FANCL, SUGP1, CSRNP3, SLC25A13, DGKZ, C19orf38, RORA, ESRRG, ZFHX3, NAALADL2, GCKR, APOE, TMEM17, POU3F2, DIAPH3, NPC1, EML1, TEF, CELF4, AGTPBP1, SMIM15, ADH1B, PHF21A, MAP3K5, NKAIN2, SPTLC3, PCDH9, ELAVL2, PPP2R2D, STOX2, RSPO2, AGO2, DLGAP3, BBX, MSRA, SORCS3, EFHC1, STAT6, SLITRK5, HNF4G, ANKRD10, ANAPC4, MPI, ANKRD36, CLYBL, QDPR, BTN2A1, CHORDC1, ZNF521, LEPR, LY6H, FSHR, MEF2C, FTCDNL1, IKZF3, SAMHD1, SMIM8, MLLT10, LTA, OR6B1, ABCG2, LAYN, APOC1, ERMP1, LCORL, FTO, KANSL1, NUFIP2, TSHZ2, SLC7A8, GNPDA2, RPS26, CBX5, OR5A2, PHACTR1, GRID2, DACT1, MLXIPL, ST8SIA1, ZIC1, KIT, SEMA6D, LRRTM4, ADCY2, SLC6A13, OTOL1, REEP3, DPYD, PGPEP1, NDFIP2, ID4, PRR20A, KLB, METTL15, TAFA1, TET2, PRKD1, SIX3, ZIC4, ABCB9, MAT2B, SLC25A17, CD59, CARMIL1, SATB1, PHYHIP, RNF144B, WSCD2, ST8SIA3, FGF21, SULT1A1, ARID2, MKRN1, ZNF536, MCM6, PAX2, PDE4D, KCTD1, TFAP2B, SH3RF1, L3MBTL4, CAMK1D, PENK, IRF2BPL, RPAP1, P4HTM, NF1, RAB30, CFAP20DC, FBXL16, XXYLT1, CAB39L, KMT5A, USP35, ATAD2B, DENND2B, NCAM2, SLC39A8, DARS1, NOX3, CRTAC1, GATA5, OLFM4, MLX, CRTC1, CTSS, NEGR1, TMEM161B, DPY19L1, FERMT3, SND1, IZUMO1, TMEM18, BARHL2, SYT4, TMEFF2, BLID, FAF1, SUPT4H1, FAM184B, TTLL11, NMUR2, DOCK1, SALL1, MYO1C, MMS22L, KBTBD2, PKHD1, VWC2L, KHDRBS2, ZIC2, CELF1, ZMIZ1, NMBR, MTF2, NTM, ZEB2, CNTF, MAD1L1, STAP2, ADH1C, MAMSTR, PURG, CACNA1H, SNX17, UBE2E2, SLC38A3, GRID1, PPP1R3B, NUPR1, CYP1A1, OR10A3, CUL3, RWDD3, ZNF385D, GPR139, FAM120A, PTPRF, SCN8A, SIPA1L1, OVOL1, CHST10, SPRED2, SERPINI2, BLTP1, CCDC18, CHCHD3
